Source: Rummagene, which extracts columns of genes from supplementary tables. Genes are given as human symbols even where the study used another organism, and not in the table's order.

Genes (9): SOD1 IGF1 IGF1R TLR4 LY96 GHR GPX1 OCLN TJP2
Column: main.nxml-Table_1-Genes1

Paper: PMC10867599
